Paper: PMC6981325
Source: Rummagene, which extracts columns of genes from supplementary tables. Genes are given as human symbols even where the study used another organism, and not in the table's order.

Column: 439_2019_2099_MOESM5_ESM.xlsx-Sheet1-Supplement_Table_7_RV-TDT_Association_p_values_from_rare-variant_analysis_of_non-synonymous_coding_variants_in_chromosome_22q22_3_of_WGS
Caption: Supplementary material 5 (XLSX 9 kb)
Genes (6): ERVH48-1 NDUFV3 PDE9A RSPH1 SLC37A1 UBASH3A

Column: 439_2019_2099_MOESM2_ESM.xlsx-region_minPs_cleft_gwas_hits_hg-Unnamed_1
Caption: Supplementary material 2 (XLSX 24 kb)
Genes (20): ABCA4 ARID3B EPHA3 FGFR1 IRF6 MAFB MSX1 NOG NTN1 PAX7 PTCH1 RHPN2 SPRY1 SPRY2 TANC2 THADA TP63 TPM1 VAX1 WNT9B
